Gene lists read by software from the paper's tables and supplementary files (Rummagene). Names were converted to human gene symbols, whatever the organism studied; row order is not kept.

Genes (17): ALDH1A2 BMAL1 CTNNB1 EIF3C HERC2 HIF1AN MAPK6 MCM6 NEURL4 PSMD4 RNF2 SUGT1 TP53BP2 TSC2 UBR5 UBXN1 UCHL5
Column: fnmol-11-00476.nxml--Gene
Caption: for neuronal functions. Those interacting proteins discussed in this review are summarized in Table **1**  Summary of notable gene interactions with UBE3A and associated pathways outlined in this reviewHERC2NEURL4HIF1ANMAPK6MCM6SUGT1EIF3CASPP2DDl1RPN10UCHL5UBXN1CTNNB1EDDPSMD4BMAL1ALDH1A2SK2mTORTSC2miR-134RING1BH2A.Z

Paper: PMC6338038
